Paper: PMC8594808
Source: Rummagene, which extracts columns of genes from supplementary tables. Genes are given as human symbols even where the study used another organism, and not in the table's order.

Column: pone.0259914.s004.docx-7-Gene
Caption: Values used to build graphs.(DOCX)  Click here for additional data file
Genes (9): CXCL2 FOXP1 ICAM1 IL1B IL24 IL4R IL6 SOCS3 TNFAIP3
